Paper: PMC8868017
Gene lists read by software from the paper's tables and supplementary files (Rummagene). Names were converted to human gene symbols, whatever the organism studied; row order is not kept.

Column: fcimb-12-809135.nxml--Gene_Symbol
Caption: results showed that 32 proteins were down-regulated (Table 1) and 34 proteins were upregulated (**Table 2**)  Significantly up-regulated proteins in ASFV-EVSPZPC4AIGHGSERPINC1HBBLTFHBAIGHG5-1TFRCNPG1S100A9S100A12TUBBCD9AZU1HIST2H2ACH2AFVCAPZA1HIST2H2ABCEP85ACLYFAM24BSPTAN1POFUT2
Genes (21): ACLY, AZU1, C4A, CAPZA1, CD9, CEP85, FAM24B, H2AC20, H2AC21, H2AZ2, HBB, LTF, POFUT2, PZP, S100A12, S100A9, SCN2A, SERPINC1, SPTAN1, TFRC, TUBB
